Paper: PMC8926509
Source: Rummagene, which extracts columns of genes from supplementary tables. Genes are given as human symbols even where the study used another organism, and not in the table's order.

Column: IID3-10-e569-s001.docx-0-gene_name
Caption: Supporting information  Click here for additional data file
Genes (5): C6 C1R CFHR3 CFP C7

Column: IID3-10-e569-s001.docx-0-positively_correlated_gene
Caption: Supporting information  Click here for additional data file
Genes (202): LILRB1 PODN SERPINC1 APOF ECHDC2 GAS1 DHODH CST7 SAA1 NGFR C1QTNF7 TNFRSF1A ACAT1 MYO1F ALDH2 LAMC3 SVEP1 GIMAP4 CYP8B1 HJV DOK2 ANXA10 SAA2 ACSM2B CD48 SHISA3 LDHD CLEC12A C8B WAS AEBP1 ITIH4 AGXT2 CP ITIH1 EMILIN1 DHRS3 SMIM14 GHR EFEMP1 BHLHE22 HAAO KLKB1 FGA CYB5A GFRA2 SOD2 ACSM2A C9 CLEC10A LUM ADH1B HPR PTH1R TTC36 GSTZ1 MARCO TCF21 PCK2 CFHR3 C8A CCL23 COLEC10 LILRA5 APOL1 MFAP4 SPON1 SH2D1A SEC14L2 ANG SLC27A5 RDH16 OGN BLVRB BGN SELENOP ZFPM2 ALPL ARHGAP15 PLAAT4 F9 GPSM3 IL16 CYP4F3 C1RL COTL1 PLCXD3 CYP4A11 EPHA3 LTBP4 PCDH7 DPT PINK1 ALDOB FGB HPX ASPN P2RY13 LILRB2 A1BG GLYATL1 ORM1 HCLS1 SIGLEC7 C1QA CRISPLD2 DPEP2 MFSD2A TNXB SLAMF6 BDH1 F13B C1orf162 C4A IL13RA1 DCN FBLN5 FCN1 CXCL2 OMD GGT5 TEK GZMK C1S SAA4 C1R NNMT LST1 TAT CYP4F2 C6 FXYD6 HP S1PR4 SLC22A1 COL14A1 PRKCB GALNT16 GYS2 HAO1 MTARC2 HAND2 MPEG1 RBP4 CETP SPIC LRRC32 PDE6G CD5L CCL21 MAT1A CFHR5 ADGRE1 GLYAT CTSO ZNF831 CFI PLCB2 FBLN2 SLC10A1 IGFBP4 CD72 TMT1A CD247 CFHR1 SERPINA10 CFB HSD17B6 IGFBP7 SLC46A3 TBX21 ITIH3 INMT PRELP GMFG CD14 FETUB MASP2 SERPING1 CFHR4 RNASE4 PTGIR RIDA GIMAP5 KLRB1 LAMA2 PDZRN4 FGG TAPBPL CFHR2 TFR2 CES2 THBS2 TMEM132E LRG1 GIMAP1 ABI3 ETNPPL MGST1 ALDH1A3 CD33 CFH

Column: IID3-10-e569-s001.docx-0-negetively_correlated_gene
Caption: Supporting information  Click here for additional data file
Genes (205): IQCC BIRC5 SLC25A19 COPS7B CDCA4 CCDC97 NARF CCDC137 WDR45B CPSF6 SPC25 UBE2T UCK2 CDC20 SUN1 RMI1 GTSE1 GTF3C2 CEP85 NHSL3 RHNO1 KANSL2 SPATS2 AURKB TMEM209 PIK3R2 SIRT7 XXYLT1 SUV39H1 TCF3 NCAPD2 PLXNA1 MYBL2 CKAP2L MAPRE1 TFRC MYO19 TAF9 NDC80 PRRC2A CHEK1 PTTG1 CENPA PRKCA SUCO KIF20B DNMT3A DVL3 PLK1 KIF18B CENPH BCL9L AATF SLC75A1 ANLN DUS4L NAP1L1 KIF18A TROAP HMMR MAP3K9 PKM PPP1R14C PSMC3IP NELFA CCNB1 ZMYM1 YEATS2 EME1 ATXN7L3 OCLN STRN4 NFYA VEGFA ZNF74 TAF6 PRR12 CS PALB2 KIF2C CENPL TSSK6 SKA1 NKX3-2 CENPI POC1A SAPCD2 EIF2B4 LARP4B CASTOR2 PIK3CB DNMT3B UBA2 PIGS CBX1 METTL2A LMNB2 CERS5 TARBP1 CNNM4 UBAP2 RACGAP1 MXD3 IQGAP3 FBXL19 MEX3A CENPF ABCC10 KIF4A TRAIP DARS2 TK1 ZBED4 SMARCD1 UBE2C RALY KIF14 SPINDOC ARHGEF39 HOXD9 TET3 ANKRD52 SMPD4 RPRD2 GINS1 FATE1 SANBR PLS1 NCAPG MAST2 PATJ NDRG3 PBX2 IFT25 RAVER1 ESM1 SMARCC1 LIMK1 TPD52L2 VSIG10 RIMOC1 FBXO43 MTA3 KIFC1 PRC1 NUP155 ZBTB12 DEPDC1 TRIM71 SGO2 UCHL5 HOXD10 SLC26A6 TRIM59 CENPM ZDHHC23 FRAS1 LZTS2 USP39 NCAPG2 ANKLE2 TRIP13 SOX12 ILF3 NEK2 HGS CCDC93 GPSM2 RCC2 TMEM201 KIF15 UBAP2L E2F6 CLCN2 ABI2 CEP55 CDCA3 CNOT11 CDT1 CDC25C HMGA1 HMGA2 MTFR2 BEND3 CDCA7 BUB1B SMYD5 AAAS CCNF FAM222B ORC6 USP21 HJURP CKAP4 TYRO3 TICRR AACS PIP4K2B POU2AF3 GTF2IRD1 NUF2 PLAGL2 XRCC2 LIN9 SLC35E3

Column: IID3-10-e569.nxml--Gene
Caption: CR4 (ITGAX) were positively associated with almost all kinds of tumor immune cells, including CD**8**  Correlation analysis between complement genes and relate immune cells in HCC via TIMERGene namesC1QAC1QBC1QCC1RC1SC2C3C4AC5C6C7C8AC8BC8GC9CFBCFDCFICFPCFHR1CFHR2CFHR3CFHR4CFHR5C5AR1C5AR2C3AR1SERPING1MASP2MASP1MBL2C4BPAC4BPBVTNCLUCD46CD55CD59CPN1VSIG4CR1CR2ITGAMITGAXC1QRC1QBP
Genes (37): CD93 CLU CFB VSIG4 C6 C1QA MBL2 C7 C9 CFP CD59 MASP1 CFH C3 CFD C1QC C8B CFI C5AR2 CPN1 C1S ITGAM CFHR3 ITGAX C5AR1 C1R CD46 SERPING1 C4BPA C8A C1QB CR1 C5 CFHR4 C2 C4BPB C1QBP

Column: IID3-10-e569.nxml--Complement_gene
Genes (23): VTN CFHR4 C8A CFHR5 C8B ITGAM C4BPB C8G CFI CFB CLU CPN1 SERPING1 CFH CFHR2 C5AR2 C4BPA CR2 MBL2 CFHR1 MASP1 MASP2 CD59

Column: IID3-10-e569.nxml--Unnamed_0
Genes (45): C6 C4A SERPING1 CR2 CFHR3 C9 MBL2 MASP1 C5 C1QB CFB CD55 C4BPB CFP C7 C2 C1R CD59 CFHR1 C1QC C1QA C4BPA ITGAX MASP2 C1S CFD C8B VSIG4 C3 C1QBP C8A CFHR4 CR1 CD46 CFI ITGAM C5AR1 CLU C3AR1 C5AR2 CPN1 VTN CFHR5 C8G CFHR2
